Paper: PMC6969355
Gene lists read by software from the paper's tables and supplementary files (Rummagene). Names were converted to human gene symbols, whatever the organism studied; row order is not kept.

Column: s9_table_ddz175.xlsx-Sheet1-Unnamed_15
Caption: Click here for additional data file
Genes (30): CLEC16A, SH2B3, IL7R, TSLP, HLA-C, HLA-DRA, SMAD3, HLA-DQB1, MICA, ATXN2, ERBB3, GSDMA, PLCL1, TSBP1, BACH2, PRRC2A, ORMDL3, HLA-B, IL33R, ADAD1, RPS26, WDR36, IL33, IL18R1, GSDMB, SUOX, EMSY, IL2, IKZF4, CD247

Column: s6_table_ddz175.xlsx-Sheet1-Unnamed_15
Caption: Click here for additional data file
Genes (75): ZBTB38, IL2RA, NOS3, PTGER4, CD247, HLA-B, PSORS1C1, ORMDL3, ATXN2, RAD50, PRRC2A, OVOL1, AP5B1, MICA, ERBB3, SFXN2, INO80, IL5, HLA-A, HLA-DRA, ADAD1, HLA-DQA1, IL33R, LRRC32, TRAF1, ETS1, CDK2, TNFRSF6B, AGER, CD6, AHI1, IL6R, FLG, IL1R2, RPS26, WDR36, RTEL1, SH2B3, IL21, IL13, IL2, IL33, IL18R1, SUOX, TNFAIP3, EMSY, SMAD3, PLCL1, NFKB1, H1-3, GSDMA, IKZF4, CLEC16A, CXCR5, JAZF1, HLA-DRB1, HLA-DQB1, BRAP, GSDMB, GATA3, KYAT1, TSBP1, BACH2, PTPN11, HLA-G, IL7R, CCHCR1, ABO, TSLP, RERE, RAD51B, HLA-DPB1, HLA-C, SLC39A8, CUX2

Column: s8_table_ddz175.xlsx-Sheet1-Unnamed_17
Caption: Click here for additional data file
Genes (16): TLR1, IL7R, ZNF217, ATXN2, CBLN1, EYA2, ALOX15, IQGAP1, WDR36, SMAD3, GATA3, HLA-DQB1, CLEC16A, CD247, D2HGDH, ADAD1

Column: s1_table_ddz175.xlsx-Sheet1-Unnamed_13
Caption: Click here for additional data file
Genes (47): RUNX1, SMAD3, BACH2, TNFSF4, IL33, AHI1, PLXNC1, NDFIP1, JAZF1, ITPKA, IL2RA, TOB2, IL7R, PRR5L, TIAM2, GATA3, NOD2, ITGB8, IL13, UBAC2, GLB1, OTULINL, TSLP, GSDMB, RERE, TGFBR1, EEFSEC, RORA, FLG, D2HGDH, RAD51B, POLI, PTPRK, TNFAIP8, IL4R, ADORA1, CLEC16A, MUC2, SIK2, HDAC7, SLC7A10, TSPAN8, LPP, STAT5B, ADAMTSL3, CD247, SERPINB7

Column: s1_table_ddz175.xlsx-Sheet1-Unnamed_14
Caption: Click here for additional data file
Genes (13): RERE, SIK2, TMEM258, PLCL1, ORMDL3, HHEX, ADORA1, SERPINB7, PMM1, GATA3, POLI, OVOL1, EEFSEC

Column: s1_table_ddz175.xlsx-Sheet1-Unnamed_16
Caption: Click here for additional data file
Genes (62): SMAD3, MYRF, D2HGDH, LPP, ITPKA, GATA3, SDK1, TSPAN8, CLEC16A, ZNF652, SIK2, RERE, PLCL1, AHI1, LRRC32, STAT6, RORA, PRR5L, IL7R, IL4R, TNFRSF6B, TIAM2, ADORA1, OVOL1, RAD51B, IL2, NDFIP1, CD247, FLG, RUNX1, MEIOSIN, TGFBR1, POLI, ITGB8, PMM1, SPATA32, GLB1, TNFSF4, IL33R, PTPRK, IL13, HDAC7, HHEX, ZDHHC12, FCER1G, BACH2, EEFSEC, NRROS, STAT5B, MUC2, NOD2, SLC7A10, OTULINL, TSLP, PLXNC1, UBAC2, ADAMTSL3, JAZF1, TNFAIP8, IL33, SERPINB7, IL2RA

Column: s3_table_ddz175.xlsx-Sheet1-Unnamed_20; s3_table_ddz175.xlsx-Sheet1-Unnamed_21
Caption: Click here for additional data file
Genes (35): ADAMTS4, NRROS, OVOL1, B4GALT3, PRORP, HHEX, TLR6, RERE, SLC68A1, MICB, GATA3, ADORA1, TMEM258, TUBG2, SPPL3, GSDMB, ADAM19, PPOX, SERPINB7, ZBTB38, SIK2, PMM1, ORMDL3, IQGAP1, PLCL1, EEFSEC, PPP2R3C, FCER1G, RFTN2, H2BC5, PSMD5, POLI, TLR1, GSAP, ZBTB12

Column: s10_table_ddz175.xlsx-Sheet1-Unnamed_17
Caption: Click here for additional data file
Genes (13): ETS1, TRAF3, IL7R, IL18R1, TAGAP, HSD17B1, NFKBIA, IL2RA, CLEC16A, CD200R1L, IL33, RTEL1, HLA-DQB1

Column: s16_table_ddz175.xlsx-Sheet1-Unnamed_16; s16_table_ddz175.xlsx-Sheet1-Unnamed_17; s16_table_ddz175.xlsx-Sheet2-Unnamed_16; s16_table_ddz175.xlsx-Sheet2-Unnamed_17
Caption: Click here for additional data file
Genes (118): REL, KLF2, IL1B, AHI1, ADAMTSL3, FOSL2, RORC, NOS3, HDAC7, RERE, POLI, IL2, CD200R1L, IL33R, ZNF652, BNC2, TBL1XR1, INPP5D, TNFRSF11A, ARHGAP15, PMM1, HLA-C, NFATC2, D2HGDH, ETS1, TNFSF4, FCER1G, MEIOSIN, ZBTB38, MUC2, DCAF1, BACH2, PLXNC1, SMAD4, SMAD3, PPCDC, IKZF2, UBAC2, PAPOLG, PLCL1, PTGER4, SIK2, ZNF217, HHEX, GSAP, HLA-DQB1, SLC7A10, NDFIP1, ALOX15, CD247, ABO, RORA, RYBP, ZBTB10, SLC68A1, STAT5B, STX18, RAD51B, ADORA1, BATF3, SPATA32, EEFSEC, TNFAIP8, SDK1, NFKBIA, SLC15A2, NEK6, ADAM19, GLB1, JAZF1, SPPL3, CCR7, TNFRSF6B, NRROS, CCL20, TSPAN8, RASGEF1A, ZDHHC12, WDR36, IL33, CD6, TNFRSF14, COL15A1, RUNX1, RUNX3, NOD2, PTPRC, FLG, IL7R, TNC, IL13, ARHGAP27, CSF2RB, ETV7, TNFAIP3, SMAD7, OVOL1, RIN3, GFRA3, IQGAP1, SERPINB7, TSLP, PTPRK, ANKRD46, PRR5L, ASCL2, FOXO1, MYRF, TGFBR1, STAT6, CXCR5, PSMD5, EYA2, TIAM2, ITPKA, CLEC16A, IL6R, OTULIN

Column: s12_table_ddz175.xlsx-Sheet1-Unnamed_15
Caption: Click here for additional data file
Genes (67): FOXO1, LRRC32, PTGER4, NFATC2, PRR5L, NFKB1, IL2RA, ZBTB38, GLB1, EYA2, IL33, RIN3, RASGEF1A, IL1B, KLF2, UBAC2, IL4R, NUDT12, IL7R, OTULIN, NOS3, SMAD7, ITPKA, RAD51B, TGFBR1, IL2, PPCDC, TNFSF4, RUNX3, TRAF3, SMAD3, RORA, BNC2, SLC15A2, TNFRSF8, GSAP, GATA3, NDFIP1, CD200R1L, PLCL1, ZNF652, CXCR5, NRROS, PAPOLG, TNFRSF11A, BACH2, SLC7A10, ARHGAP27, LPP, NEK6, SMAD4, TNFAIP3, CD247, JAZF1, IQGAP1, RERE, WDR36, TNFAIP8, AHI1, CLEC16A, TIAM2, ZNF217, ABO, VDAC1, IL6R, RUNX1, PTPRK

Column: s12_table_ddz175.xlsx-Sheet1-Unnamed_16
Caption: Click here for additional data file
Genes (15): H2BC5, SIK2, PLCL1, GSAP, RERE, SLC68A1, PMM1, GATA3, POLI, ZBTB38, PSMD5, NRROS, OVOL1, IQGAP1, SPPL3

Column: s12_table_ddz175.xlsx-Sheet1-Unnamed_18
Caption: Click here for additional data file
Genes (91): LPP, OTULIN, PMM1, IQGAP1, IL4R, NDFIP1, ETS1, TNFAIP3, TNFRSF8, SMAD4, TNFRSF14, ZDHHC12, CCL20, RASGEF1A, PPCDC, ABO, KLF2, ZBTB38, TIAM2, NEK6, PLCL1, TRAF3, SLC15A2, OVOL1, ZNF217, FLG, PTGER4, SLC7A10, GLB1, RUNX3, IL2, ARHGAP27, STAT6, TNFRSF6B, RORA, IL7R, PSMD5, CXCR5, BACH2, RUNX1, VDAC1, CD200R1L, BNC2, POLI, ITGB8, RAD51B, UBAC2, TNFRSF11A, SMAD7, HLA-DQB1, SMAD3, SDK1, GATA3, NUDT12, ZNF652, NOD2, TGFBR1, SPPL3, IL33, NOS3, PTPRK, RYBP, GSAP, CD247, FOXO1, JAZF1, TNFAIP8, AHI1, EYA2, RERE, NRROS, RIN3, IL33R, IL1B, NFATC2, IL2RA, TNFSF4, PAPOLG, CLEC16A, ITPKA, CCR7, ALOX15, WDR36, SLC68A1, SIK2, NFKB1, PRR5L, FCER1G, ARHGAP15, LRRC32, IL6R

Column: s5_table_ddz175.xlsx-Sheet1-Unnamed_15
Caption: Click here for additional data file
Genes (69): TNFAIP8, ZNF652, POLI, PTPRK, WDR36, NOS3, RORC, ZBTB38, CD6, IL4R, VDAC1, RAD51B, OTULIN, SIK2, D2HGDH, IL1B, EYA2, PRR5L, TRAF3, ETV7, CXCR5, ZNF365, SPPL3, NFKBIA, NDFIP1, ABO, ALOX15, BNC2, CSF2RB, REL, ANKRD46, IL6R, BACH2, RUNX3, PPCDC, ARHGAP27, CD200R1L, SMAD4, SMAD3, CLEC16A, CD247, IL7R, NEK6, ETS1, TNFSF4, TNFRSF11A, JAZF1, IL2RA, GATA3, ZNF217, IQGAP1, TNFAIP3, AHI1, GLB1, FOXO1, FOSL2, UBAC2, IL13, RORA, RERE, RYBP, GSAP, SLC15A2, PTGER4, TNFRSF8, SLC7A10, HLA-DQB1, OVOL1, GFRA3

Column: s5_table_ddz175.xlsx-Sheet1-Unnamed_16
Caption: Click here for additional data file
Genes (8): OVOL1, RERE, GSAP, PSMD5, SLC68A1, ZBTB38, SPPL3, POLI

Column: s5_table_ddz175.xlsx-Sheet1-Unnamed_18
Caption: Click here for additional data file
Genes (86): FOSL2, NOS3, GLB1, IL2, ARHGAP27, CLEC16A, TNFRSF8, ALOX15, ETV7, CD247, REL, NDFIP1, PSMD5, TNFRSF14, BACH2, ZNF217, GSAP, FCER1G, OTULIN, IL7R, ETS1, SPPL3, PTPRK, WDR36, BNC2, IL2RA, HLA-DQB1, CD200R1L, RYBP, TNFRSF11A, POLI, IQGAP1, H2BC5, IL6R, GFRA3, TNFAIP8, ZNF365, TNFSF4, IL13, INPP5D, ZNF652, ABO, CXCR5, SLC7A10, SMAD3, TNC, PPCDC, AHI1, D2HGDH, IL33R, RAD51B, CCL20, VDAC1, RORC, UBAC2, TRAF3, FLG, CD6, TNFAIP3, ITGB8, STAT6, SDK1, LPP, EYA2, ZBTB38, ANKRD46, IL1B, JAZF1, RUNX3, NEK6, PTGER4, OVOL1, NRROS, IL4R, NFKBIA, FOXO1, SMAD4, PRR5L, SLC15A2, GATA3, SLC68A1, CCR7, CSF2RB, RORA, RERE, SIK2
